Paper: PMC13628503
Source: Rummagene, which extracts columns of genes from supplementary tables. Genes are given as human symbols even where the study used another organism, and not in the table's order.

Column: v1.xml-TABLE_2-Gene; DataSheet1.pdf-5-Gene
Genes (25): OGT, NCKAP1L, PTPRC, CCR7, LHFPL2, DNAJA1, CD274, VNN1, B4GALT1, PRKCB, CCR5, PPM1K, RASSF2, FAS, CD28, MEF2C, CTLA4, ITM2A, MAL, CXCL10, FYN, FASLG, IL7R, ALOX5AP, RIPK2

Column: DataSheet1.pdf-4-Gene
Genes (10): PARP15, CD40LG, ITGA4, BTK, OGT, TLR2, PTPRC, RIPK2, FYN, CCR7
